Gene lists read by software from the paper's tables and supplementary files (Rummagene). Names were converted to human gene symbols, whatever the organism studied; row order is not kept.

Genes (316): ST13, TRIM72, MAP3K7, CREBBP, NOS1, MLIP, PLB1, TPM2, DBI, ITCH, CHCHD10, LDHA, MYL11, BIN1, PGM1, TUFM, STAT5B, CD44, PLIN3, TMSB10, FLNA, TYRO3, FHL1, HSPB6, PDAP1, EPHA2, TPI1, VPS54, PTGES3, SREBF1, NNT, HSPB7, HMGN1, NOS3, DUOX1, CKB, MTHFD1, ANKRD2, UBE2N, TPM1, NEB, MYOM2, PLA2G4A, ENO3, FASN, ACTB, PIK3R1, TH, MYLK2, MYH2, SMPX, JPH2, UGP2, GSK3A, DUOX2, STBD1, HIPK2, ABL1, GLB1, TNNI1, COL1A1, TCAP, NDUFB1, NOS2, APC, PTK2B, SYK, TBX3, PTGS1, MYPN, MYH1, CAP2, SYNPO, HK1, APOA1, NDUFB6, DES, THBS1, LZIC, TNFAIP3, PHKA1, CTSD, ALB, SSPN, YWHAB, CHCHD2, LDB3, SYNM, LMNA, ACAT1, JSRP1, CDH1, SEZ6, EIF5A, EDF1, TPPP3, STRA6, TNNI3, TRDN, SUGT1, COL1A2, TUBA1A, SCRIB, DCN, JMJD6, RYR2, HSPB2, SMAD4, ASPH, GAS6, UQCR10, PFKM, CAVIN1, RPS21, SCN2A, TAGLN2, OPA3, HRC, TNF, TPM3, HADHB, ALDH3A2, PRKCB, LGMN, COXFA4, MYBPC1, PHKG1, CKM, PRDX1, APP, EIF4H, TF, CFL1, FXR1, PLEC, FH, IL6ST, FLNC, SERBP1, SMAD6, HNRNPU, MYOZ3, PSMB6, DAG1, ATP2A2, MYOZ2, H1-2, BCR, CYP17A1, UQCRFS1, KPNA4, MPC2, UQCRC2, MICOS13, HMGN3, LMO7, ATP2A1, HMGN4, ADIRF, MB, BMPR2, JPH1, HMGN2, SOD1, DYRK1A, NT5C2, DLD, ENO1, ACSL1, MYBPH, UQCRQ, VIM, COL5A1, DCTN1, DGKA, TRIB3, ACO2, POLB, NDUFA3, INO80, BEST2, ANK1, PDLIM5, IDH2, UNC13C, MYBPC2, PPP1R1A, PTPRJ, ATP1A1, KIT, SUCLG1, PPP1R3A, TNNI2, MUSTN1, NPR2, COX7B, ALDH7A1, BECN1, PLA2R1, FYN, PDLIM3, ITGB1, AK1, RPL30, MAP4, PGAM2, PPP1CB, SLC25A24, YBX3, CD2AP, HBB, PKD2, HMOX1, ACTN4, DTNA, CRIP1, PCNP, DGAT2, DAB2IP, CCR2, PRR33, NDUFB8, ATL2, KLB, A1BG, COX6C, VKORC1, TPPP2, KIF2C, SYPL2, CASQ1, SLC6A3, PDLIM1, NDUFV3, DGCR8, NDUFC2, SYNPO2, CSRP3, PDHA1, MYOT, NONO, NDUFA12, COX5B, CA3, CSF1, ITGAL, APOBEC2, NDUFS6, NDUFV2, WNT4, PDLIM7, MAP3K20, SYNPO2L, DMD, VDAC1, TNNC2, PRDX2, SGCG, AHNAK, CSN2, PYGM, MYOCD, SWT1, APOA2, TGM2, SLC39A14, IL1B, GPI, DGKI, ENTPD1, CAND2, EEF1A2, HADHA, PIN1, NDUFC1, RTN4, MYOM1, IGFN1, PICALM, CYLD, PARK7, CSN1S1, MYL1, ENG, CCDC124, UBE2L3, SQSTM1, ALDOA, PCBP1, ATP13A2, TMEM223, MTOR, HSPA8, TNNT3, MYADM, NDUFB3, CLDN5, FKRP, APOE, TNNT1, MYH7, FSHR, PGK1, NPC1, RTN2, GYG1, POLD1, WNK1, MYL2, RNF8, SMYD1, MDH2, PSME2, CMYA5, EEF2, SLC25A12
Column: mmc2.xlsx-Sheet1-Gene_Names

Genes (33): ATP5IF1, STRA6, MYL1, IL1B, EPHA2, MYH1, TPM1, CCDC124, ACTB, LDB3, PDLIM7, APP, APC, AK1, PLB1, PDLIM5, CKM, PGAM2, ALDH3A2, DAB2IP, ANKRD2, DCTN1, RPS21, MAP4, TNNI2, NEB, IL6ST, MYL11, TH, PTK2B, STAT5B, NDUFB1, MYH7
Column: mmc3.xlsx-Sheet1-Gene_Names

Paper: PMC13629223
